Paper: PMC10352595 (part 3 of 8)
Gene lists read by software from the paper's tables and supplementary files (Rummagene). Names were converted to human gene symbols, whatever the organism studied; row order is not kept.

Column: CTM2-13-e1310-s003.xlsx-Intestine-gene_1
Caption: Supporting Information  Click here for additional data file
Genes (1250): MS4A1 APOA4 STMN1 CENPL CXCL9 NKRF TRMT10A MMP12 EFEMP1 PTPRZ1 IDS SMAP1 CD79A CA4 RPL30 NID1 ROBO4 SULT1A1 KIF5A RPL7 KRABD5 S100A12 ITGB7 RAB30 S100G ASCL1 CDCA2 SCG2 LCT HLA-DRB5 HSPA6 PCDHB6 UCHL1 HHIP BICD2 MAPT DDX21 UCK1 TTR CLEC14A SPINK2 WDFY4 SHISA3 LGMN LITAF BCHE GRAP2 PTTG1 H2BC9 MYCL TNFSF10 RARRES1 RPS19 ETV1 OSR1 PPP1R14D MPO PHLDA2 FBP1 PTN SNX22 KIF20A DPYSL3 ARPC1B CPE CXCL10 IL1RN VTN PTPRD SHISA4 TFF1 F13A1 PRSS2 DENND6B CALD1 MADCAM1 PLEKHA6 KLF4 MAP4K2 CXCL11 GLA TNFAIP3 MAL2 MT-CO2 SOX7 MMRN1 CLEC11A RASSF5 LAMP5 TMIGD1 CPVL FOLH1 PI15 BASP1 CTLA4 COL1A1 GZMB NPL QTRT1 P2RY13 DOCK11 GRAMD1A HBG2 AREG GAL CKS2 MFAP5 GADD45B LCN15 ZFYVE27 RPL31 PIP4K2A XCL1 MELTF RNASE1 RNF130 PKIA RGN GMIP L1CAM RPS23 IGFBP5 REG1A SPARCL1 LAPTM5 STMN4 AIF1 BTG2 MYO1F PXDN TBC1D4 MYCT1 TMEM190 GNG11 FCMR CD36 COLEC12 PTPRE LTBP2 ACTG2 RNF175 NSG1 SYT11 CLCA1 SPAG5 HMOX1 SEMA6D MAPK8IP2 CD74 ENDOD1 INS LNX2 DGKH MCAM HCAR3 IL22RA1 ASB2 CSTA SH2D1A FDCSP BST1 VEGFC KLRB1 SELENOP GUCA2B TNFAIP6 DNER FMNL3 HSPB1 SNX20 PLA2G7 MUC3A TM4SF20 PTPN7 MGST1 BCL2A1 DDX60L ANGEL1 CCND3 BDKRB1 RAB42 H2BC11 HLA-DRA UHRF1 SH2D2A FABP1 EGR1 PPP1R3C ACE2 IGF2R TPSAB1 PGM2 GZMA FOLR2 CD40LG EPAS1 VCAN RPS6 SLCO4C1 AKT3 MT1A DIPK2B TMEM100 PPP4R3B CCR1 NCOR2 RHOH NCAM1 AGR2 RPL23 CYYR1 COL24A1 FAM167B PSRC1 PGAP4 CYP2B6 MAP2 BCL11B SMIM24 CENPH EVI2B CD48 LYPD3 SBF1 SECTM1 KDF1 DLL1 RAB25 CRYAB MCOLN1 RBP7 KCNAB1 PANK4 SH3TC1 AOC3 ASF1B CYP2W1 SYN1 CAVIN1 ATP1A2 CD24 MME RHOJ MT-ATP6 CDCA3 RCAN1 RPLP1 LCK CENPF LAMA3 NEU1 RPL34 LBX2 TBC1D13 SNTB1 PIK3AP1 CLEC2B C3AR1 HEY2 CLEC7A GCSAM KIFC1 REEP1 RGS2 TEK GSTA2 KLRD1 PRR14 APOB SCG5 SYNPO2 CD163L1 HRC KITLG C1QC MLLT11 GDF15 CADPS MT1H KAT8 ALDOC TUBB CCNB2 SYP KCNJ13 RAB29 GJA1 CADM1 LILRA5 PDGFRA DUSP5 G0S2 ADIRF NPTXR CCL21 S100A9 PROM1 PPIL1 XCL2 PNMA1 CLEC2D RPL27A GPR84 EDN1 FPR1 MT-ND3 TMEM255B TMEM88 TNC HLA-DPB1 IL1B PLAC9 CDHR2 SECISBP2 PCLAF GPR183 GJC1 CDH13 STX11 KHDRBS1 CPA3 SELL APOA2 IL2RB AIM2 ENPP2 CTSG LHFPL6 CRIP2 CPA2 HBA1 COL14A1 ALDH1A1 PDGFRL KCNJ8 MCTP1 H3-3B SPSB1 TSPO OSM CNN3 MT1X FZD1 NOTCH3 IFNG PTGER4 MAP2K3 ADAMTS5 GUCA2A IL6 BIRC5 DPP6 FUCA1 PYY NUSAP1 ROM1 NUDT10 HS3ST1 MTTP CALB2 FMO1 IL17B FNDC3A TTC39B RPS3A GC GPNMB OLFM3 GAP43 CD209 MNDA CD33 MT1F FGB COTL1 RGS16 TNKS2 ADAMDEC1 LAT2 ZNF33B TAC1 SAMHD1 ALOX5 FABP5 CD163 GNLY RAC2 UTP3 SLC15A1 ARHGEF26 HACD1 CCK ESAM NRK AMOTL1 CBLN2 C1QB HEPACAM2 NRXN1 PARN CALCB FSTL1 RRM2 UGT2B7 RNASET2 UPK3A S100A8 MUC13 STUM EDNRA CPNE4 TVP23A FKBP4 HSPA12B CTSS APOBEC3G BGN CHSY1 EGFL7 HEY1 TMEFF2 IER3 RNASE6 EFNA1 RPS18 FLT1 LIX1 CD4 DNAJC12 MROH8 C11orf96 DEPP1 NCF4 CENPM ENG SH3PXD2B CD3D FBLN2 RUNX1T1 PGM2L1 ZNF260 CCL11 PSMC3IP TMSB10 HTRA3 DKK1 LSP1 NRP2 ABCG8 MARK2 SOD2 RERGL SIGLEC12 SMTN CTSD CCNG2 NNAT FGF13 APOC3 VPREB3 ALOX5AP HLA-DQA2 CLDN5 SLC46A3 DSEL PAX6 CTHRC1 SLC7A6OS PECAM1 CAMK1D MYL9 ELN FBXW4 HSPB8 EBI3 CCL20 TARS3 RTN1 CNR1 TRIP13 IL17A TICAM1 AKR1B10 MRE11 SLC13A2 CTSC PRSS35 RGS1 BUB1B RGS5 IL4I1 S1PR3 GNG3 GSTZ1 AURKB GPR82 CD27 POLE MT1G CDKN3 CD72 KCNN3 RASD1 IL10RA FOS KIF3A SYNM COL3A1 FXYD6 HMGCS2 ANXA1 LGI4 UCP2 RNPEP HCK APOBEC3A PCSK1N MSLN C14orf132 SLC10A3 POSTN IGFBP3 MMP9 REG3G MT-ND1 CYP3A4 CCDC80 ZNF443 CCL2 SLC37A4 LTB CD180 LIPA AHSP TYROBP VIM CDC23 DPP4 INA SLC2A2 CCN1 MSH3 DHX33 ADGRF5 PLB1 TPSB2 PTMA MIA UBE2T OLFM4 TMEM37 GCLC DYNLL2 GUCY1A2 THBD WNT2B REG4 CARTPT CSRP2 IPO9 F2RL1 TNFRSF12A INSIG1 TAGLN RPL3 TMEM181 KRT19 AFAP1L1 PPP1R15A POLR1F KCTD12 SI CCNB1 FLNA BAG3 STC1 PDS5B FAM110A CRYZ BYSL ARHGEF39 SNCAIP TMEM253 DMTF1 TMSB4X CDK14 ZCCHC12 APOA1 HCN3 RAD51AP1 IL22RA2 APOD LILRB2 FABP4 IFI6 NRP1 TRIM16 HSPD1 RCAN3 SCAMP5 KDR P2RX1 MAFF PRSS12 TK1 FRZB SCG3 TMPRSS2 PAX5 CCL4L2 PPM1L RND1 ENC1 SOX10 CSF2RA RIMS3 CCR7 CGRRF1 CD1C ERG SPOCK3 PCOLCE UBE2H HSPG2 LY96 RPL13 SOSTDC1 IL32 TYMS LAD1 SLAMF1 CD69 PLEC ELF3 LYRM1 TIMP3 PIP4P2 ANXA13 BCAN VWF KDM6B BCL10 SRGN PTGDS IL33 CDH2 LST1 B2M CCL5 MOXD1 SLC28A2 RGCC CREB3L3 CCNA1 GCNT3 MYO7A HP SLC16A2 KRTCAP3 LYVE1 KLRG1 CCL3 DMBT1 SCT CFTR GSTA1 CXXC4 KPNA2 ZNF621 IL2 TEDC1 BLM GEMIN8 CRIM1 A1CF MT-CYB RBP2 CCN2 HOXB7 C1QTNF7 SPINK1 TMT1B BOC ACE ATF3 KNSTRN FGA FFAR2 COL4A2 TFPI2 MTPAP STMN2 RSAD2 ICOS GALNT8 PMAIP1 RPS3 DEFA5 ZC3H12A MAP3K7CL RPS14 TNNI2 MT-CO3 CXCL3 TSPAN7 CXCL1 PIM2 MEF2C ADAMTS9 ENPP3 FOXP2 ZNF333 IL11RA CLEC4A S100A14 FCGBP FHL1 ADAM28 FZR1 CCHCR1 HSPB6 LUM ZNF34 EDIL3 BTNL9 ZNF33A SAMD9L ULBP2 C1orf162 RPL15 HLA-DQA1 COQ10B TMEM71 SCN7A CLDN23 CXCR4 CKAP2 CDK1 LPAR6 SNAP25 FOXA3 MAD2L1 SPINK4 TUBB2B SSTR2 CD14 FTH1 TDO2 HIGD1B EEF1A1 ALPI ALCAM SDCBP2 CCL19 PIK3R1 MT2A UBB SLC12A2 DKK3 COL1A2 CNN1 FEZ1 FBXL12 CSF1R CCL3L3 CHI3L2 NREP GGTA1 BATF3 MKI67 TPX2 FABP6 NLGN4X SLC43A3 CCL23 PLEK TRIB2 COXFA4L3 TRAT1 LGR5 VIP RPL21 NR4A3 HBEGF CST7 FLRT2 SIK2 FNDC1 RPL13A COX4I2 NFKBIA GPC3 STRBP CEACAM6 SIPA1L2 ZSWIM6 CD63 LPGAT1 PLN ADM CKB GIMAP7 PPP2R5B SPON1 SLC13A1 MGP PIWIL2 SPP1 MT-CO1 PLCE1 PCGF6 SULT1E1 OGN ASPN MSR1 LTBP1 TMEM91 ENPEP RPS27A GPR146 EFNB1 EGFL6 RND3 CXCL8 MYLK CMBL HMBOX1 NPY RET MAB21L1 CRYL1 ABHD6 FRMD4A MUC2 NCOA7 PLAUR S100A4 DEFA6 ADAMTS14 PTAFR PKMYT1 S100B MFAP4 PTX3 THUMPD1 H2AC20 ZKSCAN2 ITGB2 GEM NFIB TSPAN2 HES1 SAMSN1 THY1 PCK1 IGFBP6 IFIT2 LAMP3 ATP6V1G2 THEMIS2 AMPD3 SPANXN3 FABP2 COL12A1 IGFBP4 CD7 MS4A6A EVI2A NHLRC3 RAB3C HBM ACTA2 GATA2 ATP8B2 TGFBI REN MLN LYZ DDIT3 ARHGDIB PRSS23 RBP4 LTA AGR3 GPX2 SELE TPT1 NBL1 GPX3 RETN ACACA GPR34 ADAMTS1 COL4A6 HMGB2 LBH CD53 SLC7A7 TUBA1C COL4A1 FADS1 CHGA ZFAND2A NT5DC2 WARS1 ECSCR BAG2 DUSP2 SCN9A EMP1 HLA-DRB1 BEX1 PLEKHG6 CTSV CHGB GALE EREG TROAP RCSD1 TM4SF5 CDH5 IRF8 PROX1 FCGR3A PLA2G2A CA7 TCIM CDC20 CLDN3 PPT1 DUSP4 GDA HID1 SNCG RAMP2 DES NKG7 SYNJ1 PLVAP GPR161 SPARC KIF23 CENPU RAD51 TFF3 SPIB TUBA1B TMSB15A ZNF273 CD52 RPS29 CEP57L1 TONSL HOXB5 RCAN2 GCG AP1M2 TMEM130 MCM4 TPM2 DAPP1 TSPAN1 LIMD2 HLA-DQB1 KATNB1 CD86 DNASE1L3 CAVIN2 KRT20 CCL25 OTOP2 SRPX GPR137C CYBB EPHA2 TCL1A GNAO1 CALCRL HTR3A LGALS3 HLA-DMA LCP1 CRMP1 CXCL2 CDCA7 SERPINF1 CLDN2 SPRTN CD83 ANO6 GYPA PTGS2 LAMC2 CCRL2 TSPAN8 PGM5 IFI27 NR0B2 GBP1 TNFSF15 C3 APLP1 RHEX HPGDS XAF1 LAMB3 C7 CCL4 NEUROD1 SKIL GPR42 TEFM KLF11 NCAM2 IGFBP2 NSG2 KLF6 AOC1 IGSF6 MAPRE3 PRND IDO1 A2M RGMB SLPI RNASE2 AFP PCNA CFL1 TIGIT RPS27 NDC80 KCNA5 PLP1 SLC2A3 NNMT HBB PYGO1 IL23A CREM HAAO PIRT OVOL1 CHDH MARCKSL1 RAB33B CTSE ISG15 CRYBA2 SCGN RASSF6 SMC4 C1QA CYP4F12 SGCD DMTN PLAT SULF1 RAB3B FEN1 MXRA5 STX1A TPD52L1 ELAVL4 CAV1 SAT1 RPS15 RELN TM4SF4 ERO1B BEST4 GALNT6 VSTM4 CTSA RPLP0 CLEC9A VSIG4 CD247 CLDN4 CD93 RNF220 ZNF331 ACKR1 BAALC ADGRL4 COG8 UBE2C OLFM1 GCHFR NOTCH4 NTNG1 CD9 SPOCK2 MAOA NCR3 HMGN5 AKR1C3 TIFAB CEACAM5 SLC6A19 PFN1 CH25H CXCL14 CTSW SAMD3 HSPA1B TM4SF1 SLC45A3 GMFG SACK1D SOX17 TPP1 TOP2A NBEA KRT18 TBX3 FOXM1 C1orf54 PI4K2A ACSL5 RUFY3 PTGR1 KDELR3 CFP ITLN1 KIAA0586 DOP1B SLC6A20 ERP27 ITGAX YPEL2 SLC5A9 ITLN2 SERF2 LAIR2 KIF5C HOXB3 ARL6IP1 SST DEPDC1 BATF MRGPRF PGF SCN3B GPM6B CST3 SULT2A1 ATP7B DCN MYL6 IGFBP7 BIRC3 AADAC TIE1 PLAC8 CYP26B1 KHK RPL10 IL7R MT1E ADAM12 MAP3K14 TCF4 CD79B ISX NFIA PRKCB SLAMF7 BMP4 TSPAN13 CDKL5 TBC1D16 HLA-DPA1 ABCC8 MS4A4A C1QTNF3 COL6A3 TMEM106A CD160 VAMP5 MAP1B CRABP1 EDN3 LIMS2 FCER1G MT-ND2 CMTM8 CHORDC1 CD96 TUBA1A PLAU DDHD2 JAG1 JAML SLIT2 CALHM6 MYO9A FTL NKX2-3 DPT EPB41L4B ABCB10 NDRG4 CTSB RACGAP1 HBA2 TMEM59L CUBN SLC7A8 MIS18A SCHIP1 RPL32 LRG1 EPS8L1 LAMA4 PLD4 NTF3 NPAS3 PLK1 H2AZ1 CCNA2 BEX5 CLEC10A SNX2 TPM1 STXBP1 SGO1 TMEM200A ADH1B SLC30A4 MEX3B FBXL16 ARL14 FHIT CD34 TEAD2 TDP2 COXFA4L2 TRIB1 ZNF503 KCNMB2 CD40 MT-ND4 MYH11 AXL HNF1A ITM2A ALDOB FBXO2 NRCAM

Column: CTM2-13-e1310-s003.xlsx-Kidney-gene
Caption: Supporting Information  Click here for additional data file
Genes (1379): ABHD17C CD24 VSIR GALNT11 FLRT3 MMS22L NAT10 SFRP2 LMNA DOK2 VCAN PDZD11 FOLR2 HS3ST1 CYTIP SLCO3A1 AGTR2 CCR1 CCL4 ASS1 PTH1R REC8 SLC22A11 ZFP14 MYCT1 ACTA2 SCUBE3 FCGR2B AIF1 ITIH5 KCNJ16 C21orf58 SLC39A4 THRB CD74 CXCL1 RIC3 TCEA3 SOX15 PEG10 SLC13A1 PTGDS ISLR HLA-DRB1 IL18 TUBB2A NEURL1 UBB OLR1 MYL9 ADARB1 CCNA2 NR4A2 COL9A1 POU3F3 THBD SOD2 PTTG1 FXYD5 CAVIN1 CCL3L3 TRAF3IP3 ATP2A2 SOX18 JUN HBG2 PALS1 DUSP21 MNDA CD96 TWIST1 ZNF589 TNK2 C1S AGXT2 CKAP2 ADM DKK1 SAPCD2 SERPINA1 CSF3R SHTN1 ACVR2B ALPL KLF2 PPID FHL2 LYN FBLN5 TNFSF10 WFDC2 DSEL CRYAB MCEMP1 EDN2 PTMA SLC5A9 GPC3 RERGL PLCL1 SERPINE2 NEXN PTGER3 GATA3 TNC HSD11B2 PROM1 CFH SLC33A1 FMO1 MS4A4A LTF GJA3 CEACAM1 MGP NDNF HLA-F ADAM15 PTN FAM162B EIF2AK3 CASP1 TMEM119 CITED1 FCN1 KRT81 MXRA5 IL1B AEBP2 DNASE1L3 F13A1 LEFTY1 RGL4 MOB3C ANXA4 DDIT4 MSR1 COL5A2 TXNIP FOSB IL32 MAD2L1 BCL6B HLA-B MYOM2 RAB29 TYMP ATP8B4 SLC15A3 CRB1 RBPMS LGALS1 FCGR3A SLC5A8 KRT7 LMNB1 CCND1 GIMAP4 CAMP RETREG1 AQP3 NECTIN3 MYO15A MAVS IL15RA FABP3 SPARCL1 COTL1 ARRB2 CD7 MT2A TNFRSF1B FBN1 UGCG ADGRG1 RAMP2 DNAJB11 ATOSB GSTM3 FAM167B SGMS1 ZNF44 MAL2 EFHD2 IFITM1 CCN2 ALAS2 PCK1 SLC26A4 TNFRSF11B SBSPON MX1 EFNA1 CTSK CDKN1A AZU1 TNFSF13B EPCAM PAX8 KIRREL1 ACTR1B SLC4A9 BMPR2 DCAF15 MFSD6 TMPRSS4 FGL2 APOBEC3G COL4A2 ALMS1 GABRA2 SERAC1 PADI4 SERPINF2 TNFAIP2 KIF2C AFAP1L1 HMMR CHRNA1 PDGFRA SLC7A5 HPN ABI3 RGS2 NCOR2 SEMA6B DCN CDH13 SOX4 CHD8 COL6A2 CD93 STAB1 STC1 IL33R HIPK1 FES RETN COBLL1 LYVE1 NIPSNAP1 GFOD1 LACTB2 TIMP3 DUSP5 PRPS2 GADD45G CA2 ALOX5AP VEGFA APCDD1 TTI2 HBZ ELF3 MME MGAM LCP2 PLPP3 ITM2A FIBIN PHYHIPL ACAA2 EEF2K HSPA6 APOA1 SLC5A2 DLST ENTPD6 FCN3 C9orf50 SLC6A6 PLP2 BCAM EIF3M KDM4C SPOCK2 DEFA3 LCN2 TMPRSS9 VASH1 LAMA1 KLHL13 TSPAN15 FRMD8 PPP1R12B RPRD2 HES1 HCAR3 ZNF785 RBP5 TNFRSF4 ITGA8 CD300C MYL3 PVALB MYL6 RPS14 RFK SLC66A2 TSPAN8 CSF1R HEMGN HLA-DMB FABP5 AARD FOS ARC NPHS2 SLC22A3 RGS18 MMP7 SH2B3 PDZK1 GNG11 CD36 SCNN1A HLA-DQA1 ICAM4 MFSD8 SLC35B4 SULT1E1 RHOB PPP1R16B CARD16 ABCC3 ALDH1A1 SLC43A2 TOPORS CCDC152 CENPA BLVRB TUBA1C RAC2 KRT8 CCNB2 GGT1 ASAP2 FLT1 ATP6V0A4 UPK3A MTHFD2 CSPG4 IFI6 CLDN4 EGFL6 DLG1 CD52 HEG1 CPXM1 DLK1 CLDN7 TACSTD2 CAMK1D CYTH4 NDC80 CD9 DEDD2 IL2RG CLDN2 CTSG LNX1 XPNPEP2 MROH8 HLTF CD44 FERMT3 TIMP1 PDGFRB PLPPR2 SKIL LCP1 BGN BLNK PECAM1 DUSP4 WT1 RASD1 RNASE2 SERPINA5 IL7R GLYATL1 IER3 ARHGDIB PTPRO HBM PCNA PCDH18 CST7 LMBRD2 GPR183 UACA PLD4 MAP3K7CL ARPC1B CDKN3 RPL36 FAS IGFBP7 CD68 HRCT1 CXCL12 RPL15 CRMP1 IFIT3 WDFY4 PRC1 ATG16L2 MCM2 UCHL1 RNF169 TAGLN2 PTGER4 FPR1 SLC30A3 BPI UBE2C GATM TIE1 CPNE2 S100A8 LYPD1 BAIAP3 ISG15 ANGPT2 COL15A1 KDR FDXACB1 HLA-A RPS25 NPY1R CD79B ZEB2 ENTPD1 ABAT PCLAF NNAT LTB SOCS3 SLC25A37 PDZK1IP1 SPRY1 OLFML2B PPP1R15B KLF10 TENM3 KLF4 TSPAN11 THAP11 SPTBN1 CAVIN2 LDB2 EMX2 IFI27 IFIT2 PPP1R15A KCNJ1 CCDC138 TK1 F8 STXBP2 TST TMEM100 DEPDC1 LYSMD4 ADH1C RPS27A TSPAN2 CCNE2 INSIG1 RPL37 TCL1A TPPP3 HNF4G TEFM CLDN23 NPNT FAM151A PIK3R3 RCN3 CLDN22 VNN2 NID2 GLYAT TGFBR2 RAPGEF5 COL14A1 SLC12A3 PLTP CABLES1 ARL6IP1 CLDN5 JUNB EGFL7 FAM13C WIF1 SREBF1 DEFB1 ALDH3B2 DYRK2 KPNA2 CDH6 SNCA CYP26B1 RNASE11 CA4 DIPK2B SYP TGM2 ARL4C PPP1R14A CLEC14A RPS18 ANXA3 SLC5A12 VEGFC MEF2C PSD3 ELANE APOBEC3C ETNK1 GMDS LAMP5 BUB1 SPEG ZNF563 MAGI3 RP2 BHMT CCN1 ATP1A1 PRCP SAMD8 FLNA SCNN1G HCST NUSAP1 TGFBI RBPMS2 CD48 PLLP AMACR HBEGF MT-ATP6 RAB35 NKG7 LMO2 ADAMTS16 RPL27A COL6A3 PI15 FEN1 VCAM1 SFRP1 NUAK2 HLA-DQB1 C1QC PLAC9 EGR1 SCML1 RRM2 RAB31 PLS3 PTPN2 JAM2 RPLP1 ACKR3 H2BC9 DCHS2 ANXA11 SDC2 LPAR1 TMEM207 C1QB TMEM176A APOLD1 TMEM156 NHERF2 CD53 CXCR4 KRT17 EVPL MT1F LGALS13 FREM1 NCAM1 EYA3 MT-ND4 IGFBP5 CHST2 ZBTB2 ACKR1 CARMIL1 YWHAH PRF1 CALB1 DHTKD1 LRP11 IRX2 PTPRC ACAD8 SERPINB9 CLDN8 CAPS ACKR4 SHISA3 PLN HSPA1B THSD7A ITGA5 SYDE1 APOE ACKR5 RPS29 OGFRL1 TCF20 CLDN24 GJA1 PCDH12 KIT FTCD PRMT6 TMT1A PAMR1 IKZF1 TYROBP CTSB ACSM2A CCDC6 RPL7 UPK1B ID3 UGT2B7 MESP1 RPL41 SLC3A1 IL6ST RNPEPL1 DGKD BMP2 S100A2 SCIMP CSNK2A1 PI16 KL SLCO4A1 HBA2 YEATS4 INPP5D HSPA1A KLF9 GLUL ATP13A3 POU2F2 TNPO2 DAPL1 MELTF GADD45B PIP4P2 PLEKHO2 CLEC4E TMEM176B TBX3 FGF8 ZNF213 HLA-DRA LRATD2 APOC1 HOXD9 BCAT1 PPFIBP2 GEM GCGR RGCC SRGN GALNT14 PDGFB CD14 LSP1 CD33 EPB42 SLC12A1 DPP4 C5AR1 CLDN10 UCP2 S100A9 CLIC5 PODXL2 ETS1 SERPINB1 TUBA1B MMP21 SLC60A1 GIMAP6 LOXL1 CDC20 HSPB8 RNASE12 CTSC BIRC5 PCP4 MYD88 NEK2 FHL1 ID1 POSTN SLC30A1 PERP FAM47E GPM6A SH3BP5 COL1A2 PLS1 MID1 WAS SLCO2A1 C19orf33 KCNN3 PLXND1 DACT2 WNK1 TNNI1 BRCA1 MRC1 EMP1 PIF1 CD300A PLEKHG2 HBA1 RPL10 G0S2 CA12 FTH1 TSC22D3 GPC4 PMP22 MPC1 CD163 NUF2 RNASET2 RGS1 JAML CD40 RGS5 PLAT LILRB2 NLGN4X ST3GAL6 CBX6 MCAM ASPDH RFWD3 CCL3 HOXA5 GJD3 CFD RUNX1 SLC22A12 CUBN RPL32 ADGRF5 ANXA1 PRR11 NCOA7 TTK AQP6 CYP1B1 NUP37 GSN NOSTRIN CHST11 MT-CO2 HLA-DMA MT-ND2 EPHX2 RARB C1QTNF3 SLC16A10 ESM1 RPS3A BMP7 MEST PHOSPHO1 HK2 IL33 ESAM CD69 ATF3 RBP7 RPL13 TM4SF18 CEBPB MAFB PROCR RPS6 SPINK1 RPS27 GPX3 LRRTM1 TFRC AGR2 APOM GPAT3 TFR2 SOX17 PLEKHA7 SPP1 TSPO HLA-DRB5 NELL2 LHFPL6 SGK1 HMGA1 CST3 KCNJ15 TMCC2 TBXA2R PLK1 GYPC CDCA3 TPX2 RUNX3 CSTA PCSK5 FN1 FCGR1A GFRA1 RGS21 MDK CD82 GYPA KDM2B CAV2 CALCA CYBB MCM7 HOXB7 AFP S100B RPL23 AZGP1 KLK6 KRT19 TLR2 ASGR2 FGR RNASE6 COL23A1 ANPEP LPAR6 H3-3B RPS19 HLA-DQA2 FAM107A DEPTOR TENT5C IER5 SULF1 HSPA5 PDLIM1 WNT11 ADGRB2 LHX1 ERBB3 ADM2 MFAP4 CORO1A KCNS3 KIF4A CHODL FRZB C1QTNF12 HP DPYSL2 LMO4 NUCB2 CXCL16 HAO2 CD209 GNAI2 FXYD2 ZNF438 PLAUR THSD4 SELP CAV1 SAAL1 SAMHD1 SLC6A19 FAM169A FXYD3 MMP2 HSPG2 INMT KIAA1671 DUSP6 TNFAIP3 ARHGEF3 ACE2 ENPEP TMEM204 INKA1 RPL31 LOX PLPP1 DNAJB12 COL3A1 NDST3 EVI2B TMEM213 SLC27A2 RCAN1 IRX3 SH3BGRL3 CHEK2 ADGRL4 SPI1 SERPINB11 ROBO4 PCDH17 GJA4 THAP1 AKAP12 EPHA7 SLC16A4 SLC16A3 STK17A COL21A1 DNAJB4 CLTRN TNFRSF12A FABP4 DEDD ADAMTS9 ADAMTS13 LRRC25 FZD1 GJA5 NID1 ADAMTS5 SOX7 S1PR1 MON2 SHE HOPX KANK4 CLEC9A NFIB DSCAML1 PBK CADM1 KCTD12 SLC34A1 FOLR1 COL4A1 ACP5 CD2 SCIN VSIG4 SAMD10 C3 CYP2E1 B2M CTSL CLEC10A BST2 HLA-DPB1 WIPF1 F2R DAB2 RPL36A ERBB4 FECH NAV2 RHCE DTL RECQL ICAM1 HCK TMSB15A MSX1 CDKN1C CREM MSRB1 LIMK2 VASP OLFML3 P2RY13 STOM PLIN2 CYFIP2 CHRM3 MT-CO1 MSMO1 SPARC DOK4 ALDOB BEX1 LILRB3 PRR15L KNG1 ST6GALNAC2 TRAM2 F10 OSTF1 LDLRAD3 SQOR GFRA3 RNASE1 CSF2RA FCGR2A RAMP3 GK BCHE DCLK1 ANXA13 RPL37A RGS16 EEF1A1 S100A11 TMEM233 HBB IGLL1 MS4A3 HMOX1 ITGA9 MRGPRF PRRG3 ADNP2 CLDN6 PODXL PLVAP CALM2 PYGL CLU EHD3 GYPB MS4A6A MT1X CPE TSPAN12 TMEM52B STARD13 HAPLN1 PRTN3 GIMAP7 HCLS1 HLA-DPA1 GPR137B MT-CYB CNTNAP1 ZNF441 CDKN2D SKA3 DHFR RHAG SSUH2 RGS22 DUSP2 ERO1A AHSP RPL21 PTX3 ATP6V0D2 SLC15A1 PHC2 C1orf162 ITCH CDCA7 THAP12 ADAMTS1 UMOD S1PR3 ID2 CENPM DSE PCSK1N RUBCNL HMGB2 DIP2C CD177 MT-CO3 PSMA2 CXCL14 PRSS35 TOMM70 ZFP36 CRABP2 RHOJ COL1A1 THBS1 LST1 CTPS1 C1QA SLC6A8 COL12A1 S100A6 EPAS1 ITGA3 RAB11FIP5 PPP1R14C SLC22A17 JAG1 NEFL SNX25 CRABP1 SPON1 SLC66A3 S100A4 CLCNKB MPP1 RPS15 HLA-E VIM IGFBP3 ADAMTS4 ITGAM CDH5 BTG2 RAD51AP1 TAGLN TSPAN7 MECOM CRHBP MMRN2 TMEM88 ATP1B1 UGT2A3 ADIRF SELL CRYL1 COL5A1 NRGN CLDN16 SEMA3G TPM1 RIPOR1 FGF7 ATP6V1G3 TYMS GPR176 TTF2 SETD1B PHOSPHO2 TCF21 A2M GNA14 PROK2 EMX1 DUSP11 RHCG LRRC19 CFP CDK1 SEMA3D ZNF442 ASRGL1 MAP3K3 ELF5 TSPAN1 EMCN SYNRG PPBP KLHDC8B AURKB RRP12 ECSCR ATP6V1B1 MYO1C TATDN1 ENG PRSS23 SLC19A3 IFI16 SAT1 CTSV UBALD1 PRKCD ZNF439 LRP1 MXD1 HMGCS2 ABCA1 EDNRB ATAD2 THY1 MAF TSPO2 LRP2 SLC4A1 CXCL8 SOSTDC1 PIK3AP1 DAAM2 INSR LUM LY96 SMIM5 PRSS21 NFKBIA CLEC18B SCARF1 KCNE4 IL16 CIDEB TM4SF1 MT1E PTGIR COXFA4L2 CGAS RPL34 FCER1G SDF2L1 CD247 NFKBIZ JAG2 SMO HYAL2 TROAP CYGB CSRNP1 TAMALIN GPIHBP1 CD1C TOP2A GASK1B SMS MPO AURKA C7 CD300LF NRIP2 INHBA TRIM71 PLAC8 SGMS2 SMIM24 ICAM2 RPS3 LPAR4 MAL CYS1 PHF19 CALCB FLT4 FAM120B S100A12 IER2 TMPRSS2 SOST SIX2 SNAI1 FBLN2 ITGA7 LGALS2 NFE2 APLNR LGALS14 TMSB10 RPL35 TCIM FTL HPGDS OLFM3 LAPTM5 PAPPA2 KLF6 RPS12 HILPDA PIP4P1 IGFBP4 PCBD1 GK2 UBE2T GDF15 GCA NCOA4 CETP IRX1 ITGB2 TMEM255B LYZ TMSB4X FREM2 CENPP CD34 TSEN34 PSAT1 MARCKS PHLDA2 NOP2 FOXC1 MAML2 KCNJ8 FCER1A CCL5 DHX37 ODC1 OAS1 MT-ND3 MOXD1 AQP2 SLC1A4 TNNT2 GATA2 TMTC2 AOC1 RET CCNB1 ETS2 ENPP3 EDIL3 LXN CPNE8 ACSM2B KCNA5 LGALS3 LGALS12 CKS2 PRKCI MXRA8 PCOLCE LRRC32 UGT2A1 ELK3 DACT3 TGFB1 CCL4L2 RPL13A ATM UPP1 SLCO2B1 FAM229A RPL35A DUSP1 TINAGL1 CENPH LILRA2 SPON2 PGLYRP1 CDC6 UNC5B PHTF1 DUSP12 SYT17 CLDN11 ZNF19 ASPN SLIT3 TRAIP PTGR1 STAT5A RPL3 SLC2A3 LTBP4 TMEM72 SYNPO2 COL4A3 GMFG MYLK SLC14A1 RNF220 HABP4 CPM DNAJB1 ZNF347 FOXD1 CLDN15 POLD1 MPEG1 EMILIN1 CYP27A1 NR4A1 RIDA CTSS MS4A7 TUBB4B ZNF443 TPM2

Column: CTM2-13-e1310-s003.xlsx-Kidney-gene_1
Caption: Supporting Information  Click here for additional data file
Genes (1328): PHF19 DAPL1 LRRC32 EIF2AK3 CD93 EEF2K KPNA2 SMIM5 FN1 HIPK1 MAF YWHAH POLD1 DLST ETS2 C1QA GATA3 TIMP1 CD300LF PRRG3 EGFL6 HMGB2 PLCL1 TMSB10 MMRN2 LDB2 MS4A6A ID2 CLIC5 FCGR2B MYLK SH2B3 SQOR MEF2C ANXA3 PRR15L RPL7 COL15A1 CENPP CEACAM1 DOK4 MFAP4 TMEM233 MS4A3 RAPGEF5 SULF1 HSPA1A LSP1 CBX6 MFSD6 GIMAP4 PPP1R14A HLA-DQA2 DUSP1 RPL36 IL16 HLA-F DPP4 PHC2 RPL31 TM4SF18 SYNRG LILRA2 PCSK5 FAM169A ISLR SERPINB9 TUBB2A TRAIP TYMP PROK2 ZNF563 CD1C KCNJ15 ITGA9 TNFSF10 PHTF1 FXYD3 HLA-DMB SH3BP5 CARD16 MT-ND4 DUSP5 PADI4 CLEC14A CDKN1C COL4A3 TGFB1 LYPD1 APOA1 DEFA3 ARHGDIB ARRB2 HLA-B CRABP2 FABP5 RBPMS2 IRX1 IKZF1 F8 HS3ST1 SNAI1 FAM162B PTGER4 THSD7A C1QC TOMM70 PTN PLXND1 TSPAN8 CLDN15 C1QTNF3 CALM2 CLDN5 GPR137B ATP13A3 GIMAP6 SPON1 RARB DSEL TGM2 SAPCD2 GNA14 RPL15 DNAJB1 AZU1 CD68 SCIMP COXFA4L2 PRR11 CSF3R FDXACB1 COL9A1 FGL2 GABRA2 AOC1 PTH1R CLCNKB SRGN HLA-DQB1 SLC25A37 GK PHOSPHO2 CABLES1 POU2F2 KCNE4 S100B ANXA13 FIBIN HLTF SLC12A1 SETD1B PLIN2 BCL6B PCSK1N KIAA1671 STAT5A MRC1 NFE2 FRZB CFD IL2RG GJA3 HBM LPAR6 CDC6 CDH5 ESAM RNF220 CD40 EPHX2 MXRA8 SERPINF2 HLA-DRB1 BPI BRCA1 CENPM PIP4P2 LRRC25 KLF10 ELF5 MCM2 UGT2A3 SAMD10 MT1E LIMK2 ATM C7 OLFM3 SLC66A2 CCL3 GPAT3 PLPP1 LEFTY1 ZNF213 MYOM2 G0S2 ATP2A2 WAS LHFPL6 TOPORS IL32 SLCO3A1 EGR1 RPS27A UBALD1 THRB SYNPO2 TPX2 SLC33A1 FAS PDZK1IP1 KLHDC8B PLAT IGFBP7 ZFP14 SLC60A1 PERP INHBA TSEN34 FBN1 ITIH5 CRABP1 ZEB2 CFP HYAL2 SYP FLT1 KNG1 PLVAP SLC22A3 BMP7 ALDH3B2 SDF2L1 SLC19A3 KLHL13 KL CALB1 TTF2 PMP22 ESM1 RPS12 UACA RGCC PVALB HOXD9 MFSD8 ADGRL4 ACSM2B KCTD12 PLK1 ERO1A AHSP EHD3 DHFR ENPEP UBB TYMS REC8 COBLL1 HAPLN1 PSMA2 ADGRB2 APOBEC3G ENPP3 VCAM1 CHD8 CAV1 FREM2 S100A9 FCER1G PTX3 PRTN3 LRP2 RPL23 STAB1 RIC3 SMIM24 SLC22A11 ELK3 ACE2 MAP3K3 TK1 PLP2 GATM MNDA UGT2A1 CCNE2 RERGL SLC5A9 ARHGEF3 TMEM176B PI16 ZNF589 CXCL14 SOX7 PLS3 DUSP2 BAIAP3 CLDN6 TINAGL1 FTL S1PR3 CLDN2 MECOM PROCR FGR SLC14A1 EMX2 C5AR1 HAO2 ADAMTS4 NRIP2 RUNX3 ITGAM ST3GAL6 IGFBP5 WNT11 ISG15 RAB11FIP5 MOXD1 RCN3 ANXA1 PRCP RPRD2 GGT1 AQP3 RPL32 B2M SLC30A1 TUBA1C PPBP CD69 ZBTB2 BIRC5 TMEM72 SERPINE2 PLAC9 CD79B CLDN4 IFI16 TNNT2 AURKA MYD88 ATP1B1 ADM COL12A1 ELANE TEFM SLC15A3 NNAT CRYL1 DPYSL2 ID1 ODC1 LRATD2 SHE NDST3 HOPX LYZ BMPR2 CA4 PDGFB DACT2 RPS3 EFNA1 TM4SF1 AGXT2 EPCAM EVPL VCAN PTMA ZNF19 LAMP5 RPS14 NOSTRIN SOX15 C21orf58 MPO INPP5D SH3BGRL3 F13A1 NKG7 GPM6A NPHS2 JAM2 S100A11 BCAM CCL4 TACSTD2 C1orf162 CSF1R RP2 TLR2 EPB42 TROAP MAML2 LMNB1 CENPA CTSS GPIHBP1 RPS3A FOLR2 CHST2 ASAP2 PDGFRA CORO1A MYO15A HSPA6 LXN RNASET2 MT-CYB TNFAIP3 RBP7 ETS1 TTK NR4A2 RET TMCC2 GJA1 PCLAF PLS1 KLK6 RGS2 BST2 SGK1 DTL CD96 SLIT3 PPP1R12B H2BC9 MID1 FCN3 IL7R CRMP1 PPP1R15A TMEM119 NDNF MAP3K7CL LPAR1 GSTM3 GPC3 MARCKS RPS6 CHST11 CST3 SLC5A2 NCAM1 MCEMP1 EDIL3 TSPAN12 CYTIP SAMHD1 DKK1 PRSS23 PEG10 RPL10 C1S TSPAN1 GYPA SPOCK2 CREM NEFL CXCR4 MGP AGTR2 RPL37 GIMAP7 IL6ST ATF3 LOXL1 DIP2C CDH13 CPM ST6GALNAC2 HILPDA TAMALIN HBA2 CD34 CTPS1 RPS27 ABAT MSMO1 IFITM1 IFIT3 ACSM2A CHODL PTPRO ERBB3 MT1F KCNJ1 VSIR RASD1 CHRNA1 TMT1A NUCB2 NFKBIA KLF2 CGAS RBPMS HMMR NHERF2 HLA-DPA1 AEBP2 FCN1 JAG1 CCL5 SLC6A8 NPNT SLC7A5 TPM2 SFRP1 HLA-DPB1 CXCL16 FCER1A WIF1 FAM13C CXCL1 SLC5A8 SLC12A3 CD7 SLC22A12 FHL2 ATG16L2 PHYHIPL SIX2 COL6A3 MDK GPX3 ADAM15 GPR176 ATP6V0D2 CCNB1 HLA-DRA MX1 DLG1 ARL6IP1 FMO1 DIPK2B ARL4C LCN2 ACTR1B CSNK2A1 SPTBN1 LCP1 HBEGF RUBCNL EMP1 WT1 MYO1C MPP1 TMEM255B GALNT14 CYP1B1 CLDN8 PPP1R16B LGALS1 BUB1 NFIB CYP27A1 TNFRSF11B TMEM156 RAB29 TNFRSF12A TCF20 SLCO4A1 ZNF347 AURKB SLC6A6 CRHBP GYPC MGAM NEXN CLDN11 APOC1 APOE CYTH4 TATDN1 CUBN PODXL LTB BEX1 UBE2T CALCA P2RY13 PIP4P1 NRGN MMP7 PAX8 CRYAB MS4A4A ADAMTS9 HLA-E PPP1R14C TUBA1B GPR183 UNC5B PTPRC CAVIN1 TPPP3 MYL3 ADAMTS16 TCF21 MMP2 JAG2 CCDC138 TSPAN7 RPL37A FLNA DGKD ATP6V1B1 FERMT3 PRSS21 SNCA SLC6A19 VASH1 CHEK2 TAGLN FLRT3 SCML1 PAMR1 GYPB KIF4A HOXB7 BLNK FREM1 HMGA1 TMEM176A TRAF3IP3 SLC16A3 CDC20 SEMA3G GALNT11 ACTA2 CLTRN EMILIN1 TFRC CDK1 SSUH2 PCDH17 PDGFRB IL18 SOX4 CSRNP1 ALOX5AP SELP CD300C SOD2 UBE2C APOM GJA5 RUNX1 FHL1 F10 DEPTOR LMNA NCOR2 ADAMTS13 NID1 LNX1 CKS2 RAD51AP1 PLPP3 MCAM COL21A1 PYGL TNNI1 SREBF1 TMEM213 SLC5A12 PROM1 GFRA3 CKAP2 HEMGN CTSC NEK2 FABP3 SLC22A17 CXCL12 ADIRF AGR2 TNK2 CNTNAP1 LMBRD2 UPK3A FTCD OGFRL1 BLVRB PLAUR RPS29 ITGA7 DUSP6 TNFSF13B ZNF439 ENG ENTPD1 MELTF RHCG RPL13 KRT8 MAGI3 CLEC18B SYDE1 PCBD1 NECTIN3 ADGRF5 CITED1 SOST SOX18 JAML CPXM1 SPI1 HABP4 CLEC10A VEGFC FPR1 PLD4 RFWD3 FGF7 CLDN7 TNC TNFRSF4 HSPA1B C9orf50 KANK4 NELL2 MRGPRF TNFRSF1B POU3F3 KIT RGS1 THY1 ABI3 COL3A1 IL1B PIK3R3 CCNA2 RPS25 MT2A S100A6 CD24 GATA2 TSC22D3 SPINK1 COL5A1 SCNN1A ATAD2 ATP8B4 CDH6 FXYD2 PDZK1 RHAG SAT1 OLFML3 PCK1 NCOA4 PCOLCE AARD SLC4A1 CD300A RHOJ PBK TMEM100 BCHE CCN1 HBB NAT10 LPAR4 CD53 EEF1A1 RPL35A PI15 CD163 IER5 SAMD8 ACAD8 IL33 PLEKHG2 PRPS2 PRC1 RPS15 RIPOR1 AKAP12 NUSAP1 ADAMTS1 HMOX1 MME EPHA7 EDN2 SERPINB1 AIF1 INMT HBG2 LACTB2 APCDD1 HPGDS RPS18 SMS TSPAN15 SNX25 NPY1R GPC4 MT-ND3 PRKCI ALAS2 GMFG A2M CD14 LGALS2 INKA1 PLPPR2 KDM2B CCL4L2 PRSS35 TMSB4X ASPN FABP4 TBX3 TSPO HSPG2 HSD11B2 OAS1 AZGP1 KLF4 FOXD1 PCNA SKA3 UPK1B TCEA3 VIM HCK CYFIP2 LTBP4 PTGER3 PGLYRP1 RPLP1 LGALS3 PPFIBP2 LAPTM5 LRRTM1 CDCA7 SPARCL1 HLA-DQA1 PAPPA2 ACAA2 SHTN1 TMEM88 LUM RGS5 MAL CYGB IER2 JUNB ROBO4 ADH1C TCIM PPP1R15B RIDA RBP5 SPP1 CD247 CASP1 RGS18 CCR1 HBA1 ZNF44 SLC2A3 IL15RA ERBB4 MCM7 MPC1 PLEKHO2 MSR1 IFIT2 EIF3M CST7 HOXA5 EMX1 CCND1 KLF6 CLEC4E SGMS2 DHX37 DUSP4 GCGR SBSPON DEDD SLC66A3 RFK CAMP DHTKD1 ATP6V0A4 TIE1 CPE FLT4 NOP2 PTGIR ATP1A1 CD82 MAD2L1 GLYAT CLEC9A APOBEC3C STK17A KIF2C STC1 CCL3L3 IGFBP3 RAMP2 CDKN2D TMSB15A FES OSTF1 CSPG4 TSPAN2 PTGR1 NUF2 SAAL1 MTHFD2 ACKR3 RNPEPL1 HP EDNRB SLC34A1 FRMD8 SCARF1 CD74 SLC16A10 UMOD GADD45B TMTC2 MPEG1 TUBB4B PHLDA2 MYCT1 RETREG1 MSX1 IFI27 THBD RCAN1 ITCH CXCL8 CDKN1A RPL41 F2R HRCT1 SLC13A1 PLN FAM151A SLC15A1 LAMA1 BTG2 IL33R PRF1 MT-CO3 UCHL1 GCA SOX17 FCGR2A FAM229A SEMA3D HES1 KRT19 ZNF785 THAP1 TOP2A TMEM204 TIMP3 SPEG GEM MESP1 ECSCR LST1 RPL36A CLDN10 AQP2 GNAI2 CRB1 SULT1E1 LRRC19 DCAF15 MT-CO2 NID2 NFKBIZ STOM GLYATL1 CPNE8 EYA3 CD2 GMDS GASK1B ALMS1 MEST PRKCD ADARB1 WNK1 TRAM2 UCP2 HCLS1 CADM1 MYL9 CFH SERPINA1 MROH8 CPNE2 EMCN DCN ANXA4 SYT17 COL4A1 LILRB2 SLCO2B1 MXRA5 EGFL7 TMPRSS9 SOCS3 INSR RPL21 IRX2 PALS1 HSPA5 CTSL HEG1 FOXC1 FAM107A COL4A2 CAVIN2 SCUBE3 FCGR1A CD44 CALCB DNAJB4 LTF COL14A1 NDC80 NLGN4X IFI6 C1QTNF12 RAMP3 IRX3 SLC30A3 SELL TGFBR2 FXYD5 ASGR2 ARC CCNB2 PLTP HK2 GDF15 CCN2 FBLN2 TST ACP5 GFRA1 ADGRG1 CLDN16 TAGLN2 NAV2 CYS1 VEGFA NEURL1 RNASE2 COTL1 PLEKHA7 MOB3C CDKN3 C1QB KRT17 SHISA3 HCAR3 FAM167B C19orf33 ASPDH VASP DEPDC1 RPS19 AMACR DCHS2 CIDEB ACVR2B TRIM71 TXNIP ASS1 FEN1 DDIT4 CAV2 MMS22L RPL34 FTH1 SLC26A4 TENT5C BGN LMO4 ANPEP COL1A2 TPM1 PTTG1 ACKR5 TNFAIP2 TBXA2R CTSG SPRY1 SPON2 RPL3 SFRP2 MYL6 HLA-DRB5 CD9 DNASE1L3 PRMT6 GJA4 TWIST1 APLNR HLA-DMA ITGA8 SOSTDC1 FOSB MXD1 DEDD2 KCNS3 CA2 UPP1 PIK3AP1 CD33 CHRM3 RAC2 IGLL1 THBS1 CCDC152 PPID CAMK1D ALPL PSD3 TYROBP ID3 FECH CLU PCDH18 CD36 LHX1 TSPO2 TMPRSS4 SERAC1 LYSMD4 GNG11 ABHD17C CYP26B1 HPN KCNJ16 LILRB3 LOX MAVS RHCE MT-ATP6 LMO2 CEBPB SKIL MAFB ETNK1 RAB31 MSRB1 RNASE1 FAM47E KCNJ8 DAAM2 ICAM2 RAB35 FCGR3A KRT7 CENPH YEATS4 OLFML2B ANGPT2 THSD4 NR4A1 LY96 SCNN1G KLF9 CD209 RRM2 KIRREL1 CSTA RPL13A VSIG4 HMGCS2 PHOSPHO1 GLUL CD52 WDFY4 WFDC2 AFAP1L1 RNASE6 SLC1A4 CAPS RETN FBLN5 TENM3 AQP6 SCIN PTGDS ALDH1A1 CD48 ABCC3 RNF169 DEFB1 HCST H3-3B ITGA3 RHOB FZD1 C3 CSF2RA TNPO2 PCDH12 VNN2 ABCA1 DCLK1 KCNN3 CETP UGCG ADNP2 INSIG1 DSCAML1 POSTN HSPB8 HLA-A IGFBP4 ASRGL1 MT-CO1 DACT3 GSN PSAT1 ITGB2 KDR SLC35B4 NUP37 DLK1 FAM120B ZFP36 BCAT1 DOK2 FGF8 RPL27A RECQL DSE FOLR1 RRP12 ELF3 EPAS1 MT-ND2 PDLIM1 STARD13 LRP11 JUN SLC4A9 BMP2 CARMIL1 SLC27A2 ARPC1B TMEM52B BHMT S100A2 CD177 HBZ SLCO2A1 ZNF442 TMPRSS2 PCP4 MS4A7 ALDOB DAB2 IER3 ZNF438 MON2 COL1A1 SPARC KDM4C FOS SLC43A2 COL23A1 CYBB PLAC8 CA12 XPNPEP2 ATP6V1G3 DYRK2 EFHD2 NUAK2 TMEM207 LYN COL5A2 LYVE1 S100A4 GFOD1 ACKR1 PECAM1 UGT2B7 SLC3A1 SEMA6B CDCA3 SLC16A4 RGL4 ICAM1 RGS16 SLC39A4 COL6A2 S100A8 APOLD1 ATOSB AFP HNF4G TGFBI GADD45G CTSB PIF1 STXBP2 NCOA7 LDLRAD3 ITM2A NIPSNAP1 MT1X CTSK S100A12 LCP2 SERPINA5 TCL1A ITGA5
